Paper: PMC5658400
Gene lists read by software from the paper's tables and supplementary files (Rummagene). Names were converted to human gene symbols, whatever the organism studied; row order is not kept.

Column: 41467_2017_1196_MOESM4_ESM.xlsx-Sheet1-Unnamed_1
Caption: The length of intact cellular mRNAs varies between 350 and **1**  Supplementary Data 1
Genes (93): ACTB ATP5F1E B2M CALM2 CALR COX4I1 COX5B COX7B COX7C DBI EEF2 ENO1 FAU GAPDH GNAS GPM6A H1-2 H1-4 H2AC11 H2AC12 H2AC17 H2AC20 H2AC21 H2AC4 H2AC6 H2AC8 H2BC11 H2BC5 H2BC9 H3C2 H4C13 H4C2 H4C3 H4C4 H4C8 HSP90AB1 HSPA8 LDHB MUC3A MYL6 NACA NDUFA12 NDUFA13 NDUFS5 NUCLEOLIN OAZ1 PELP1 PHF14 PTMA RACK1 RPL11 RPL12 RPL19 RPL23 RPL26 RPL27 RPL3 RPL30 RPL31 RPL35 RPL35A RPL36 RPL37A RPL38 RPL4 RPL5 RPL7A RPL8 RPLP1 RPLP2 RPS11 RPS14 RPS15A RPS19 RPS20 RPS21 RPS24 RPS3 RPS4X RPS5 RPS6 RPS8 SFPQ SLIRP SNRPB SOD1 SOX4 TMSB10 TOMM5 UBC UQCRH VIM YY1AP1
